Paper: PMC10751511
Gene lists read by software from the paper's tables and supplementary files (Rummagene). Names were converted to human gene symbols, whatever the organism studied; row order is not kept.

Column: CTM2-13-e1520-s002.docx-0-Primer
Caption: Supporting Information  Click here for additional data file
Genes (5): GPR87 FGFBP1 SPRR3 GAPDH LEMD1
